Paper: PMC11800081
Source: Rummagene, which extracts columns of genes from supplementary tables. Genes are given as human symbols even where the study used another organism, and not in the table's order.

Column: main.nxml-Table_6-mRNA
Genes (9): SNAI2, ASXL3, MMP1, HTRA1, ARSB, NFKBIA, FOS, IARS2, SP3

Column: main.nxml-Table_7-mRNA
Genes (10): SP3, CBR3, ARSB, IARS2, ASXL3, FGA, HTRA1, NFKBIA, MMP1, DDR2

Column: main.nxml-Table_7-RBP
Genes (77): TIA1, RBMX, WDR33, RBM15B, HNRNPK, NUDT16L1, FUS, ZC3H7B, LIN28B, U2AF1, NUDT21, RBM10, ELAVL1, DDX3X, TARDBP, ALYREF, KHDRBS2, DDX54, HNRNPC, RPS3, MTDH, KHSRP, YBX1, CTCF, FIP1L1, ILF3, IGF2BP1, SCAF4, PRPF8, PCBP2, RBM15, RBM47, LIN28A, CHTOP, HNRNPA2B1, SRSF1, YTHDF3, YTHDC1, RBFOX2, DHX36, WDR4, MATR3, YTHDF2, MTA1, CSTF2, SRSF7, SCAF8, HNRNPU, NXF1, U2AF2, IGF2BP3, TAF15, PTBP1, FXR2, HNRNPM, CPSF7, CPSF6, FXR1, IGF2BP2, EIF4A3, HDLBP, RBM20, FUBP1, EWSR1, FAM120A, YTHDF1, RNPS1, HNRNPL, CSTF2T, G3BP1, ZCCHC14, FMR1, SND1, SOX2, EIF3A, RBM7, MOV10

Column: main.nxml-Table_8-mRNA
Genes (10): MMP1, PRL, IARS2, NFKBIA, SNAI2, DDR2, ASXL3, FOS, SP3, FGA

Column: main.nxml-Table_9-mRNA
Genes (12): DDR2, HTRA1, FGA, MMP1, IARS2, ASXL3, SP3, FOS, ARSB, NFKBIA, SNAI2, PRL

Column: main.nxml-Table_9-TF
Genes (57): TP53, NFKB1, USF2, POLR2A, TAL1, FOS, RELA, GATA6, JUN, GATA1, GABPA, STAT3, HNF4A, ELF1, SMC3, FLI1, AR, GATA2, ZEB1, SMARCA4, TEAD4, CTCF, MAX, EP300, MED1, ERG, SMC1A, USF1, GATA3, TP63, TCF12, RAD21, FOXA2, MYC, HOXB13, YY1, SP1, CEBPA, EGR1, TBP, JUND, SS18, BRD3, GATA4, NR3C1, ESR1, NRF1, STAG1, MAFK, ETS1, GRHL2, SPI1, CEBPB, RUNX1, FOSL2, ZNF384, FOXA1

Column: mmc1.csv--Unnamed_0; mmc1.csv--gene_symbol
Genes (427): SNAI2, IARS2, FGA, GZMK, PTPRR, PLA2G2E, SKP2, ALPK3, CSN2, TSPAN9, OR52A1, TERT, PSG9, CRNKL1, GET1, CBR3, IQCC, IER3IP1, MTCL2, OTOF, PPM1H, DUSP10, SIAH2, USP36, GDF10, PRND, TNS1, CRHR1, TMEM132A, NAP1L3, HTRA1, C8A, SERINC2, SPATA6L, TMOD2, RNASE1, BOLA1, MAP2, ADGRB1, BTG4, TAS2R7, PIR, PLA2G4C, SUSD5, MINPP1, CORIN, CFAP44, SLC47A1, PMFBP1, GCA, PRKD1, CIB1, KIR2DL2, APOA2, GCNT3, CRYAB, EPS8L3, KIR2DL3, TMEM14A, PTGES2, MC4R, PTGFR, IL17B, POP1, UGT2B4, PLCB4, COL4A3, ZNF276, PATZ1, NUP58, PEX1, AMHR2, RENBP, RAPGEF2, CFAP69, MYH15, ATAD5, AASDHPPT, RALGPS1, TM7SF3, ELAVL4, KLRG1, OTUD7B, CHODL, NFKBIA, NPEPL1, ZBBX, ANKRD7, LIM2, TSHB, FUT7, FCER1A, FCF1, RBM12B, GCLM, RASIP1, PEX5, FCGR2A, ZNF506, CSN1S1, MUC16, PLEKHA4, IFNB1, CRYBB1, GREB1L, CYP2B6, NID1, THNSL1, DNASE1L1, APBA1, TGIF1, PIERCE1, MAN2C1, PCSK2, APBB1, FOS, ZSCAN18, CBLC, ZNF273, ZNF391, DDN, TFF1, ST8SIA4, MT3, ZNF549, PPP4R3B, HTR1E, LY6G6C, IRF5, BCORL1, CCDC102B, ST8SIA1, TNFSF13, ADAM10, NPC1L1, ETNPPL, EHHADH, LTBP1, ZNF408, MAZ, GFI1, EEA1, ASIC4, P2RY2, SLC7A9, SEPTIN11, TLR5, OR1A2, SURF2, PCSK1, MMP1, TRMT44, TLR2, RARRES2, SOX11, HS3ST1, PDE4D, TRIM46, HTR5A, SAGE1, FBXO4, MED13, IL3, SIM1, KIR2DS2, ALB, ZNF814, SFTPC, MRPL2, ESM1, AGTR2, HAL, RALB, PDE1A, CDC25A, SLC22A6, SLC38A3, CCP110, GNPTAB, JPH3, ABCB6, POLR1D, TAS2R10, CXCR2, TNKS2, MEOX1, C12orf43, SMAD6, TNN, MOCOS, RFXAP, XKR8, BMAL2, TCF21, ORAI2, ASXL3, CFAP410, NR1D2, SLCO1B3, ESRRG, CA3, CAMK4, HOOK1, CCN4, CXADR, RFX1, KANSL1L, TMEM248, NRIP3, TGFBR1, RPIA, EPHA4, CFAP68, IFNG, SLC27A2, PBLD, RALGPS2, ST6GALNAC2, SCGB1A1, KCNA4, SGCE, SERPING1, PKIG, PCDH9, CDR2L, RPS6KA6, PMP2, VWA7, DDA1, PRR5L, STUM, LRRK1, ARR3, MYF6, RTP4, BCAP29, PDE6B, NID2, EPHB1, TPD52L1, HTR3B, TMEM9B, AASS, CLUH, TASOR, ZFP37, LSG1, GABPA, WNT4, ARSB, F10, GTF2H3, PIK3R3, CAV2, CRY1, MAST3, LMTK1, TSHZ2, DAPP1, EGR4, MYL9, CHRNA6, EBLN2, VIL1, STXBP3, HAS2, MMP12, EXOSC1, MOCS2, PCDH8, CLEC4E, IL24, CSTB, OR7C1, WDR18, PDGFB, PGC, BLTP3B, B3GALNT1, DNTT, FOLH1, GFOD1, RGL2, ABCD2, DDR2, DAG1, PLA2G12A, IGFBP6, PAK3, DNAJB2, SOX21, TZMP1, WWP2, APLNR, BTBD18, ADH1A, CRMP1, KHDC1L, MIA2, ATP9A, B3GNT3, RAP1GAP, FOLR2, LGALS13, ABTB2, TECPR2, SIPA1L1, TAF9B, CHGA, CD1B, EGFL6, EHBP1, PRR5, SPRR1B, RAG2, WNT2, TTC12, ANKFY1, GRIK3, TESK1, DLG2, ADCY6, RAB8B, CORO2B, CFH, KRT12, CABP1, SDC4, RMND5B, NALF2, KIF13A, GPR17, ASGR2, CADPS2, BTNL8, ATG14, TBX5, EXD2, TNFSF15, MOB3B, SLC17A7, ADAT1, MT1F, DPT, COX7A1, KHDRBS3, FBXL18, FBXO2, FAM90A1, SPG21, RCVRN, ASMT, GABARAPL1, PPBP, MORC2, AKAP6, KRT37, OPN1SW, MGAM, CD1C, BCL2L10, FCN3, ZNF613, MAGEA8, CRABP2, SOS1, SLC9A2, PRL, UBE2H, TMUB2, FBXL15, EVI5, COG7, SP3, IL13RA2, GATB, FNDC11, TAGLN3, FOXC2, ZNRD2, TSPOAP1, DDX60, MMP26, MGAT4C, ZNF574, ANKRD55, VIPR1, TTC27, IL18BP, WNT1, SV2A, MAML3, GM2A, SLC13A3, MMP11, SFTPD, LRRC49, AKAP5, DNAJC4, SERPINI2, YBX2, ALDH4A1, NF1, SLC25A42, SLC11A1, SLC1A4, PTPRD, RBM48, CRYGD, TRMU, JAG2, CENPN, DOCK4, PLA2G3, KCNK13, GAD2, STAM2, DIAPH2, ZNF606, TRMT2A, ALDH6A1, CD101, LDOC1, S100A5, POLR1F, CD151, LETM1

Column: mmc2.xlsx-Sheet1-Unnamed_0; mmc2.xlsx-Sheet1-Characteristics
Genes (23): TSHB, ALB, STXBP3, IARS2, MMP1, RENBP, SLC22A6, TLR2, TLR5, SNAI2, SP3, PRL, TGFBR1, DDR2, POLR1D, HTRA1, SFTPC, NFKBIA, MAP2, FOS, CBR3, ASXL3, FGA

Column: mmc3.xlsx-Sheet1-CYP3A5
Genes (1923): MB, YARS1, NCR3, COPZ1, HOPX, NTF3, ADAMTS9, ST13, CD47, FKBP6, UPP2, FGF7, IL4, IL15RA, SIX1, LAMA2, NR1H3, FOSB, LY86, CXCL11, OGN, HEXA, PKP4, VPS39, CRK, HTR1D, PPP2R3A, IFNL3, IDI1, YWHAE, CD3E, CCR3, GCG, HSPA9, MSH2, IGF1, PTPA, TGFBR2, TIMM13, F3, MAP2K4, RPS17, ARPC1B, EXOSC4, FES, POLR1E, DYNC2I1, DNHD1, DAAM1, ITPR1, PSMD13, AGTR2, PHLPP1, GINS2, ABCC11, EDNRA, PSME3IP1, CFAP57, RHOC, MAPK8, MMP1, DPYS, CD2BP2, HAVCR2, HBG1, MRM3, PPP2CA, AKT1S1, ALDOA, TNFRSF4, ATF6, CLTC, ACY1, NR1D1, NOTCH4, BAIAP2L1, CHRNA5, RELB, TFG, CDK1, DTYMK, SLCO1B3, ARAF, ABCA5, WDFY4, UTF1, STAT5B, MYH10, TGM1, GNL3, SMARCA4, ITPR3, CCL17, PSMC2, GET4, TSC1, DICER1, TPMT, CHI3L1, CYP1A1, MAP2K1, MBL2, DLG5, SPHK2, PSMB10, PSMA3, PSMB4, NFAT5, POR, CAMLG, CRHBP, MCM8, IL23A, ICOS, NOX4, MBP, NAMPT, SNX22, CTNND1, EOMES, CDK9, CXCL8, HGF, CAPZA1, MANF, P3H1, TATDN1, ACTC1, UBB, IFI27, TYMS, ANGPTL6, DNAJB1, AGK, CUL1, YWHAQ, SLC2A1, PDCL, PPP1CA, HSPBP1, TNIP2, FKBP7, CUL4A, PBK, CXCL10, SPINK5, NFKB2, HOXA10, ANKRD28, IGFBP3, HTR3A, MAP3K14, WNK4, KLHDC8A, MAPK14, MAF, PPIG, STUB1, HRH1, XIAP, AGO2, RARG, NUDCD3, CD79A, TNNT2, CYP2C19, S100A6, ACTB, SERPINH1, GLG1, POSTN, GNAQ, POC1B, NUDC, IL12B, DCAF7, NAGS, RCAN3, MAFK, STK38L, TP53, DNAH17, TACR2, WNK3, JUNB, MAP2K3, KCNQ1, SCG5, CFHR3, CBLL1, CCR4, ADRB2, CRTC2, CDCA8, TFEB, KPNA2, PSMD12, NRL, ITK, KLK3, GALNT14, MPL, VSX1, AZI2, IL1A, IRS1, NAAA, FKBP1B, REN, CHORDC1, MVP, SGO1, GPN2, EDRF1, DHX33, SLC8A3, PIK3R3, PARP1, NOD2, TLR1, IL6, ECH1, IL2RB, NUDCD2, IFNG, HACD3, HSPA4, EDC4, NFE2L2, AHR, KLF5, LIMK1, POLR2E, SACK1H, UXT, RADX, SUGT1, LBP, PPP3CB, VIM, PDCD1, ATP1B1, NFATC3, ABCB11, RAG2, CTLA4, FABP2, TNIP1, MYLK, CACNA1C, CLK3, FGFR4, ARF1, SERPINC1, PIK3R1, PTPRN, UBE2N, LCN2, JAK3, PDPK1, SQOR, KRAS, TRPC4, IGF1R, PRODH, HSPA8, TRIP13, RPL4, TBKBP1, HSPA1A, KIFAP3, RELA, CANX, USP2, CREBBP, EPHX1, PSMB3, PPIA, TYMP, ATP2B1, SP1, SAFB, CD80, APOE, KDM1A, PTEN, LTA, AKR1B10, MOB4, TUBA1A, CGB5, RALBP1, IL2RA, IL6R, TFAP2A, PROM1, APOC1, HAVCR1, HAMP, COL1A2, IL17A, CLDN1, CPEB1, OTC, E2F7, DCP1A, SDF2L1, PTPN22, POLR1B, DPCD, LIF, VWA8, TRPA1, MORF4L2, KLRD1, SLC6A4, HSPA1B, MAOB, SPARC, CASP9, PIGB, ARF3, CANT1, USP19, CCR2, AOC3, BTNL9, POMC, SEC16A, SGTA, HSPA5, PRKACG, SRP14, ABCC4, CARD16, DNAJA2, P4HA1, CALR, BCL2, SFTPC, ACVRL1, TLR2, AHSG, BATF3, TNFRSF1B, NISCH, IGF2R, AKAP5, TSHB, CCL8, TSPO, SLC16A1, HSFY2, SLC22A13, CYBA, STAT1, GDNF, TNFSF4, MUSK, BTG2, SMAD7, SLA, RPL30, HBA2, IL9, YWHAB, SELENBP1, ICAM1, VEGFA, PLN, NCOA1, COCH, VNN1, CD274, CSNK2A1, DHCR24, C4B, ANPEP, GTF2I, MEF2D, NDUFS1, INSR, EPHA3, TAF4, XRCC3, CASP8, HDAC6, ZSCAN25, NPHS2, C1QA, CCL2, ERBB4, SCT, IL21, TNF, LAMC2, RPTOR, MALT1, CD40LG, LPL, TSPOAP1, PFDN2, PIN4, CAT, PVR, DYNLL1, TXLNA, TTC9C, RHOD, DRD2, UGT1A6, SMYD3, PRKCA, CD70, RABEP1, MTOR, ADCY10, KDM5D, ANKMY2, PHLDB1, CDK5, MAD2L1, BGLAP, RARA, PSEN1, PPP5C, DTNA, VAV1, STXBP3, DNAJA1, HSF1, CAPZB, APC, MLN, FGB, PSMA5, OLFML3, TOP2A, HMOX1, CYP1B1, DOC2A, ARF6, TRIM73, STXBP2, LTN1, YWHAZ, UBE3C, EGR3, IL1R1, RPS19, C11orf65, ADK, KIT, CDC34, GBP1, HLA-DRB3, SELP, PSMC5, ELAC2, TGIF1, VPS35, HMMR, NOS3, CTSL, FBXW2, CLDN7, SIRT7, HTT, PLA2G6, WDR31, GORASP1, FREM2, MLST8, PTP4A3, SMARCE1, SNAI1, DPP4, PTPN6, DNAJC10, SPACA7, MDM4, UTY, DPF2, CYP2D6, ISG15, TAC1, GPRASP2, DMD, BAX, EPN1, SERP1, VPS33A, IFNA2, LCP2, TRPC7, CD58, TTN, SLC8A1, FGD2, SLC22A5, SH3KBP1, SLCO2B1, NEK8, MTHFR, NUCLEOLIN, P2RX7, HCFC1, IL12RB1, FLT3, SAA1, ARHGEF11, TGFBI, IBSP, ID1, PANX1, ICOSLG, EIF5B, RICTOR, CLPB, SNAI2, PSMC6, KIF1A, GTPBP4, NOL8, CS, PRKAR2B, ALG3, HSD11B2, RPS6KB1, SCRIB, CSF1, MAP2K7, PIH1D1, INPP5B, RPS6KB2, IL1RN, KLHL22, JDP2, CFB, URI1, DEFB103B, DYNC1I2, GNAS, ACVR1B, MCC, CYSLTR2, CCR5, SOD2, SCARB2, TXLNG, BIRC3, POLR1C, METTL1, TRPC1, PPP6C, TMOD4, CYTH1, DTD1, MMP3, WDR54, MYC, AMOT, HLCS, GABRB1, MCM7, HRAS, EGLN3, SLC19A1, RNF41, SLC22A2, SSR3, ILK, ADRM1, RHOU, RPL36A-HNRNPH2, CALM3, HSP90B1, PSMD3, SOX9, CTTN, TGFBRAP1, DYRK4, GLUL, SMIM14, GPIHBP1, TRHR, CAPN10, RET, TNFRSF11B, BMPR2, PHYH, SKA2, REV3L, FNDC3A, RPS10-NUDT3, AOC1, KLC1, USH1C, MAPK10, GSTT1, CYP3A4, ATG16L1, RAG1, CAMP, RGN, ITGA2, TGFA, PDCD2L, SLC35A2, FPGS, KCNJ11, RNF20, NME4, VGF, HLA-A, WAS, ZNF843, MLF1, KIF2C, TBK1, PRKN, KRT20, PSMD2, MUCL1, ARF5, HSPG2, IL7, NT5C1A, PTK2B, AIP, HSF5, CD2, DAPK1, IGFBP1, NR3C1, TNFRSF1A, TPT1, ESRRB, C1QB, DHX9, C2, PPP2R2C, SYT1, EGR2, REC8, STRBP, VPS26A, BAG5, PRKCB, MMP9, ARCN1, CFHR5, TBC1D7, FKBP2, SHC1, VCAM1, MAGED1, EPO, GCK, HSF4, NQO1, CCNB2, FBL, AZGP1, ALB, GBA1, ALPP, LGALS9, PSMA4, CDH5, PLA2R1, PSMC1, EIF4EBP2, FOXA1, MYL12A, F5, ALAD, ENOSF1, NFKBIE, ZAP70, NAGLU, PRKAR2A, PSMD14, MIPEP, XRCC4, CHAT, ANXA1, ATOX1, CRH, VWF, VCAN, MEGF11, LY6E, NFIB, QDPR, TMEM167A, SLC22A16, ATP2A2, COPB1, GRP, PDCD4, APEX1, CETP, SETD2, KIFBP, FMO3, PRMT1, PPP1CB, IL18R1, CDH11, MYH4, HK2, CCDC117, IRAK1, PPAT, PRL, STAT5A, RPS13, GRB2, NRAS, FANCD2, PGP, SLC22A6, PSEN2, AKAP13, FKBP11, UNC45A, NPPB, CFH, TLR6, TNFRSF18, FASLG, SAA4, ACE, LRPPRC, DNASE1, AP3D1, IRF1, CASP1, ADRB1, ABL2, LRRC40, SUMO4, CD2AP, KEAP1, COPB2, RBP1, FLYWCH2, PTCD1, LRP1, REL, MAGEA11, GSTM1, EDC3, PPP2R3B, HNF4A, CD69, PHOSPHO2-KLHL23, ATP2A1, CYBB, CD8A, CLPP, CR1, BMP2, PDE4D, TIMP3, SERPINA2, TRAF1, DDR2, AR, BZW2, AARSD1, PHLPP2, HSPB2, PPP2R2B, PHGDH, MCAM, CD28, UBC, NR1H2, LAT, CCN2, LSS, RGS5, COPE, BCL2A1, CYP2C9, RBX1, AKT3, ULK3, SLC25A25, EPRS1, TRPM8, CYP2A6, GBF1, MAGEA4, TNFSF11, OLR1, MAOA, DHRS1, SCGN, CDCA3, PAPPA, RPS27A, HMGCL, AIF1, PBX1, HADHA, PTPRU, AGER, THBD, FMO2, XPNPEP3, POMGNT2, NEDD4, FKBPL, CCDC93, IQGAP1, TERT, BAG6, TEDC1, ATP1B3, RUNX2, MCM6, AMT, GJB1, TNXB, RPN1, TEKT1, PKN3, SF3B3, CFI, TRIM5, FKBP8, RYR1, EEF2K, HCFC2, HNRNPM, PPP2R1A, TSC2, EIF2S2, HSD11B1, DNM2, POLR3K, UGT1A4, MAP2K5, CALM2, RASAL2, MON2, CREB3L3, CDK4, PARD3B, PPP3R2, APOC3, NYNRIN, CPT2, RUVBL2, DNAAF10, ARNT, HP, FN1, YY1, COL4A5, MMP13, NUP98, FKBP14, LARP6, ERN1, CSNK1G1, VTN, MARK2, PID1, AIFM1, GZMB, ELK1, BIRC5, DCP1B, RIPK1, PPP2R1B, WNT5B, PSMC4, ERO1A, ECE1, XPO5, UBL4A, GGT1, PPP3CC, HNF1B, CXCR4, TFRC, CCL5, SERPINF1, TRPV5, UNC45B, SORT1, POLR1D, ARPC5, EXO1, PKN1, ELANE, DNM1, CTSD, RIPK3, CD55, RALA, NR3C2, AKAP8L, BAD, PRKACB, MCM4, TAMALIN, ABCC5, RCOR2, CRHR2, CTSK, CES1, UGT1A9, FER, CCL22, ERBB2, CBR3, MYH9, KLHL6, COPG1, TTR, ACADVL, SERPINA7, ABCB4, HADHB, PDIA4, GAN, ADCYAP1R1, NDFIP2, ORM1, CCDC88B, PIP5K1A, OGG1, PLD1, ZKSCAN5, VAPB, TARDBP, COX5A, PTGS2, VPS33B, NUP62, ENG, KNG1, TRAF2, POU3F1, HLA-DRB1, CDH16, PRCP, STARD4, CACYBP, F2RL2, MAFB, MIP, TANK, POLR1G, FGL2, UPF1, MLLT11, NFKBIB, PXN, NTS, F2, FOSL2, PCNA, CNR1, MAP3K12, TRIM74, ITGB1, MECP2, TTC9, PAH, ALDH1A1, PSMB1, NR1I3, KIF18A, HTR2A, GRN, HSFY1, DNAJC30, ITGAE, SPART, GLI1, KPNB1, NDRG1, MUC1, NPM1, HSFX2, PLA1A, CHN2, PPM1A, CLTB, UTS2, MAPK12, EIF6, HSPA6, CEP97, WT1, DHX40, AIPL1, PLA2G12A, MAPK3, CD160, SMAD4, RXRA, DNM1L, DNAJC7, COL3A1, DEFB4A, PRKCI, PDCD6, ACTN1, PRKCG, PSMD6, TCF7L2, PTPRZ1, RIGI, FGFR3, NADSYN1, HSF2, CSNK2B, KLHL29, IL3, BMP7, ACADL, HYOU1, RPL6, APOB, PRKCE, APOH, SLC15A1, MLF2, SLC13A2, HSDL2, EDN1, GTF2E1, CFTR, CCL20, FADD, TLR5, CARD11, RPS11, IGFBP5, ARF4, PRKCZ, LEP, PPP2R5D, MET, LTF, JAK2, CD68, MAVS, CACNA1B, PLBD2, LGALS3, POLR2H, EPB41, TARS2, KSR2, IQUB, CCT5, AKAP6, ATP2C1, PARP2, TBL1XR1, FKBP4, CYP2R1, GTSE1, CGA, B3GAT1, TNFRSF9, CYP3A7, CYB5A, KLHDC2, SOD1, VPS41, DNAAF2, TGFB1I1, ITIH4, ODC1, RHEBL1, RCN2, KPNA6, TRAF6, MARCKS, FKBP9, VBP1, PSMD4, GRIK4, ANKRD34A, SLC26A3, IL4R, PITX2, ANXA5, MAGED2, ATP2A3, EIF4A1, DNAJA3, HDAC7, MMP8, IFI44L, ACAN, WASHC5, CCRL2, SHF, INO80E, BCL7A, RCAN1, RAMP1, XRCC5, CDK11A, EEF1D, MTIF2, SRSF3, IMPDH1, DLG4, CSNK2A2, BAG4, MGMT, PLIN3, CYP19A1, PSMD7, IVL, CD83, UGT1A3, BDNF, PTPN2, HGS, NOD1, ELP1, TRIM4, NR1I2, DNAJB12, GATA2, PSMA2, ARV1, ILF3, YES1, CD93, TIMP2, PDIK1L, TNIP3, ASXL3, POLR2L, AMOTL2, IL10RA, EIF2AK3, ATF3, GHRL, INS, SHMT1, MITF, NME2, AKR1C4, CD226, RCC1, HERPUD1, PLOD2, PDRG1, AHSA1, PPBP, KRIT1, SERPINE1, MDM2, TOMM40, HSPB1, CYP27B1, SEC22C, C4A, GPALPP1, APOA1, KPNA3, ICAM2, AKT2, SP3, NGF, PSMD11, PTPRK, CALB1, CREB1, MAP1LC3A, AURKA, ACTA2, PSMA1, SEH1L, MCF2, HLA-B, CALM1, PPP3R1, KLHL38, FGFR1, C1QBP, DDIT4L, ARFRP1, RHEB, TGFBR1, PSMB2, CCNK, PLK1, BCL2L1, C4BPA, NUDCD1, SLCO1B1, PDLIM7, SATB2, PTGDR2, HSP90AA1, F2R, FGF2, AXDND1, ATP7B, ALDH2, MAFG, ACP1, P4HA2, PIK3C2A, GSR, ARFGEF2, ABCC2, HDAC2, PIK3R2, MS4A1, IL3RA, ITGB2, VAPA, PPP2CB, PRTN3, FBLN1, SNCA, FYN, CLEC4A, GLDC, CALU, CD44, CDKN3, ID3, TOMM34, TGFB1, MAFA, JUN, PPP6R1, ABCC3, PTGES3, PDGFRA, COPG2, RGS16, CALCR, MCM5, DGKQ, CCL4, VAV2, FASN, FNTB, DNMT1, EPOR, PPIC, VCP, TIMP1, DIABLO, PDCD2, UGT2B7, IARS2, LIPC, TBC1D10C, KLHDC10, SMG7, OAZ1, LCK, POC1A, MEF2A, CYP3A43, AGO1, PTPN5, HDAC4, DKK1, STK11, NOLC1, CTSB, S100A2, APAF1, CYP24A1, GJA1, TAB2, HECTD1, LLGL1, CSNK1A1, TLR10, CASP3, TPM3, CD36, MPO, KDR, SPAG9, MAPK9, DHX15, SMAD2, HGH1, WASHC2C, XBP1, KTN1, CUL4B, SPI1, ACAD11, ENDOG, ARFGEF1, EYA1, MAFF, SP7, MAPK1, CRP, ACE2, S100A1, KLHL23, DNAJB6, HSPE1, MOS, ABCC8, BMP1, CDK5R1, OSGEP, MAPT, B4GALNT2, BAG3, PRLR, IER3, NFKBIA, PPP2R3C, RPS7, BAK1, IMPDH2, SAG, HTRA1, SLC22A8, CPSF4, CDC37L1, CDKN1B, SMURF1, KLHL9, H3C1, SMARCC2, LCE3A, TNPO1, ADAMTS1, HSPH1, CDK13, NFKB1, SLC2A4, PPP6R2, CAV1, TAB3, PHB1, XRCC1, FOS, PPIB, ITGA5, MGST1, HLA-C, TADA3, SPP1, PDGFB, CCL7, DCP2, TTBK2, RAE1, FGF21, MCMBP, DOCK10, HLA-G, CES2, BECN1, CFHR4, DNAJA4, GUCA2A, IKBKE, SLC22A1, PFDN5, HLA-DRB4, GPNMB, CYP2J2, SLC5A7, EGFR, CAPG, IL7R, PIK3CA, ANO1, FBXW11, IL5, BTRC, CLU, RAB4A, RCN1, CFHR1, BMP6, CLCN1, BAG2, FLNA, NRIP1, TMEM38B, EPB41L2, SKP1, TTC1, BTLA, ANKHD1-EIF4EBP3, GIN1, SKP2, CCAR2, RYR3, SGK1, ZFYVE16, GRIA3, PIK3CB, XRCC6, ARSB, ACTN4, ARHGAP45, NPR1, F2RL1, PECAM1, RPAP3, IRS4, REPS2, WNT1, PON1, GSK3B, TUBB4A, MCM2, MYD88, C1QC, PPP1R15A, SDC1, CXCR6, SELENOS, ERCC2, DDX17, PSMB5, STIP1, AGTR1, DNAJB4, HTR1B, CD4, ZNF516, CSNK1D, MYO15A, MFSD1, DNAAF11, XCL1, RBCK1, DYRK1A, MCM9, ABCA1, JUND, RUVBL1, TNFRSF14, TCF3, WDR6, COL1A1, SEC24C, CAMK2G, MUC2, ARHGAP5, RAF1, CCDC22, EEF2, MAP3K7, MSR1, ZNF789, PPCDC, MYL6, VKORC1, KLF6, PPARA, GSTM3, SFRP2, EIF4E, NOX1, RYR2, FOXM1, CDK15, CD38, ITPKC, ANKRD49, ROM1, ITGA4, USP11, SLC25A13, BAG1, HSPA2, BAAT, AKT1, TIPE2, PPL, BRAF, TSC22D3, TRAF7, C6, HSFX1, MAP2K6, DUSP1, CABIN1, EGLN2, ALCAM, CCAR1, PRKG1, STAC, SRMS, ZEB2, UPP1, MBNL2, HMGCR, PRPS1, GPT, ABCG1, MYOC, COMT, CD40, PTPRC, FGA, FKBP10, CASP7, PYGL, FOXP3, SPIC, IL10, ERCC1, HTR1A, TLR9, EGR1, UGT1A8, STAT3, UGT1A7, MSLN, FKBP15, NFATC1, CDK6, USP9X, IL18, PPARG, SRC, ALDH9A1, GLP1R, SCNN1A, SLC22A7, IRF4, UNG, RENBP, AREG, ITGB1BP2, MAP3K1, PNPLA2, CSF2, IL16, ACADM, IMP4, LGR5, LIAS, GLMN, DPYD, STMN1, HM13, NCOA3, EPHB2, PRNP, AVPR1B, DHFR, SRI, CDCA5, PPID, SRF, ILF2, PEX19, CHRM1, FHL2, TRAP1, USP49, CSF3, IFNA1, CCR1, CCNA2, FPR1, C8A, ATF4, PSMB7, IRS2, PPP1R7, CAMK1D, XDH, ATM, EIF4EBP1, FABP4, CEBPA, SLC29A1, CRHR1, TRPC5, MSN, SEPSECS, DDIT3, IQGAP2, SELE, ACTL6A, SLC17A5, TSSK6, GSK3A, HSPA1L, ITGA1, VASN, BCL3, TUBA1B, MCM3, TFPI2, SMAD1, SSBP1, TMEM202, CDC37, HDAC1, C5, EGLN1, CYP2C8, TXN, LYVE1, CXCR3, BIN1, KCNH2, LIMK2, CLCN2, EIF2S1, IFITM5, SYCP3, E2F1, HMGCS2, GET3, HSPA4L, NFATC2, CD46, CRELD2, CBLB, MGAT3, DUSP19, TARBP1, CYP1A2, TAFAZZIN, CYP4F2, SMARCC1, SMARCAL1, GC, WASHC4, PLAT, CSF2RB, CLEC7A, OSBP, PSTPIP1, C3, SLCO1A2, ZFYVE27, DHX8, IL13, TRPC6, PHLDA1, USP53, MCL1, PSMC3, EIF2AK2, EBP, CYP2E1, MMP2, YWHAH, CYC1, DNAH8, NOS2, CENPW, KPNA4, ANKRD1, ELL2, RPL8, HBEGF, CHUK, CCL3, TRIM50, MAP2, FOSL1, PDIA6, HBB, FBXW7, CNGB3, FKBP1A, CD74, TRIB3, ENPP1, PTS, PRKCD, RSU1, ADRA1D, ABCG2, HK3, PPP2R2A, TRADD, PLCG1, HSPB8, ABCC1, SLC9A3, TAB1, RARB, ARMS2, SLC12A3, FBXL2, PRKACA, TRIM2, PTPN14, EPAS1, ITSN1, FAS, FCER2, CLDN4, PINK1, KLHL3, TIMCC, SLC34A2, CAMK2A, LSM7, DHODH, SAMHD1, CDKN2A, ALDH3A1, B2M, NUDT5, LBR, DYSF, TUBB3, PCBP4, CBR1, CYP2B6, AVPR1A, SNCAIP, FBXO24, CDK2, ADIPOQ, GPR50, ALOX5, MAP3K8, ID4, CCND1, SERPINB9, DNAJC9, MAP3K11, PRDX2, KCNJ5, EGF, CKAP2, CSDE1, VASP, HSP90AB1, SYNE2, TIMM50, DHX38, GAPDH, MAP3K3, AURKB, SERINC3, RIPK2, BATF, ST3GAL4, NOS1, PSMA7, DDX6, NR4A1, ATF2, MAD1L1, DHX16, S100A9, ACVR1, TF, ADCY9, ACTG1, CCDC57, PIN1, NPPA, TRPV1, RAC1, GAD1, PKMYT1, CYP11B2, PTPN3, UGT1A1, PSMA6, DNAH5, TRPC3, PERP, APP, SLC5A1, MAEL, VDR, ESR1, DYNLT1, GNLY, RUNX1, TLR4, PIK3CG, KIFC1, S100B, WBP2, EDEM1, RPS6, HIF1A, CD86, IFI44, DGKE, PLK3, WIPF1, PSKH2, SPCS2, GAP43, NCKAP1L, ANXA7, NTF4, IL11, ZNHIT2, NRP1, CRAT, MYB, AGT, MCRS1, ABCB1, CDC25C, GLA, FANCI, DCTN2, IKBKB, VHL, AP1G1, PRKDC, OSCAR, ATP5MF, TNFRSF8, XPO1, MGLL, CKAP4, DDX3X, PLK2, FKBP3, ANKHD1, ID2, IL15, DUSP2, IL2, PAPOLA, CBL, PTK2, RNF40, PPP3CA, HLA-DQA1, TH, CDH1, IKBKG, POLR1A, OXTR, TGFB3, FUOM, PDP1, WDR73, SESTD1, IL1B, ACP5, TRAF3, TTC4, SIRT1, PRPSAP2, IL17RA, PCOLCE, IRF3, COPS8, AKAP8, TP53AIP1, ITGAL, CP, SMARCB1, PPP1CC, UQCRFS1, YWHAG, NTRK2, RRP9, TRA, SLC8A2, TRB, MUTYH, A2M, CCL11, UBD, FKBP5, GSTP1, PGR, ETFDH, TRPM6, NFATC4, KBTBD6, DCN, TUBB6, NR2C2, ORAI1, CYCS, CXCL2, PPP2R2D, EIF2AK1, COL6A1, SMAD3, KLHL1, UMPS, MEF2C, ELN, NKX2-5, COPA, DYRK1B, FOXO1, EFEMP2, ADAMTS2, CCR7, PSMD1, TCAIM, LMOD1, CARM1, CDKN1A, SRSF5
